Paper: PMC10782062
Source: Rummagene, which extracts columns of genes from supplementary tables. Genes are given as human symbols even where the study used another organism, and not in the table's order.

Column: JSP2-7-e1290.nxml--Gene
Caption: Reverse transcription and qPCR were performed using a BeyoFast™ SYBR Green One‐Step qRT‐PCR Kit (D7**2**)  Primer sequences for quantitative real‐time polymerase chain reactionFwALPLRUNX2SP7BGLAPSPP1GAPDH
Genes (6): ALPL, BGLAP, GAPDH, RUNX2, SP7, SPP1
